Gene lists read by software from the paper's tables and supplementary files (Rummagene). Names were converted to human gene symbols, whatever the organism studied; row order is not kept.

Genes (12): ADAM9 ASAH1 CD63 FBLN1 JCHAIN NCSTN PCMT1 PFN1 PIGR S100A12 S100A9 SERPINC1
Column: ANDR-14-555-s003.xlsx-Table_S5-Unnamed_3

Genes (30): AFP ARHGAP35 ATP8B3 C4A CTSZ EXOC6B EXOC7 FBN3 FCSK GIPC1 GPRC5A HIP1R HPN KNOP1 MIA3 MISP3 MYOF NOTCH3 NXN PDXK PLCD3 PSMD4 PTPRC RAB2B SEPTIN6 SKAP2 STK39 SWAP70 VILL WDR47
Column: ANDR-14-555-s003.xlsx-Table_S6-Unnamed_3

Genes (107): ADAM10 ADAM7 ADGRF1 ALB ALDOA ALPL ANXA11 APOA1 B3GNT3 B4GALT1 B4GALT4 BAIAP2 BASP1 BSG BTD C3 CALU CD59 CDH1 CES5A CFD CFH CLSTN1 CLU CP CREG1 CTSB CTSC CTSH CTSL CTSV CYBRD1 DBI DDT DEFB1 DEFB112 DEFB129 DNAJB9 DSC2 EGF ELSPBP1 ENPP3 EPS8 EZR FAM3C FCGBP FN1 FOLR2 GALNT6 GGT1 GLA GLIPR2 GOLM1 GP2 GPRC5C GRN GSN HEXB HSPA13 HSPA5 ITIH4 KRT1 KRT10 KRT18 LGMN LMAN1 LTF MAN2B2 MFGE8 MGAT1 MME MSMB MUC4 MUC5AC MUC5B NEU1 NHERF1 NPC2 NUCB1 NUCB2 PARK7 PDCD6 PDCD6IP PEBP1 PPIB PROS1 PRSS8 PSAP RAC1 RDX RHOA RNASE12 RNASET2 SDCBP SEMA3C SLC44A2 SOD1 SPAG11B SPINK13 TAGLN2 TCN2 THBS1 TIMP2 TMPRSS2 TOR1AIP2 TPP1 ZG16B
Column: ANDR-14-555-s003.xlsx-Table_S7-Unnamed_2

Genes (1004): AAMDC ABCB5 ABHD14B ABI1 ABLIM1 ACAT2 ACE ACO1 ACP1 ACSL4 ACTB ACTN1 ACTN4 ACTR2 ACTR3 ACY1 ACYP1 ADA ADAM10 ADAM28 ADAM29 ADAM32 ADAM7 ADAM9 ADCY3 ADGRF1 ADGRG2 ADH5 AFDN AGRN AHCYL1 AHNAK AIDA AK1 AKR1A1 AKR1B1 AKR7A2 ALAD ALB ALDH1A1 ALDH7A1 ALDH9A1 ALDOA ALDOC ALPL AMOT ANO1 ANO6 ANXA1 ANXA11 ANXA2 ANXA4 ANXA5 ANXA6 ANXA7 ANXA8 AP1B1 AP1M2 AP2A1 AP2B1 AP2M1 AP2S1 APEH APLP2 APOA1 APOB APP APRT AQP2 ARAF ARF4 ARF6 ARFIP1 ARHGAP17 ARHGAP18 ARHGAP27 ARHGDIA ARHGDIB ARL13B ARL15 ARL3 ARPC1A ARPC1B ARPC2 ARPC3 ARPC5 ARPC5L ARPIN ARRDC1 ART3 ASRGL1 ASS1 ATOX1 ATP11A ATP13A4 ATP13A5 ATP1B1 ATP1B3 ATP6V0A1 ATP6V0D1 ATP6V1A ATP6V1B2 ATP6V1C2 ATP6V1D ATP6V1E1 ATP6V1G1 ATP6V1H ATP8B1 ATP9A ATRN AZGP1 B3GNT3 B3GNT7 B4GALNT3 B4GALT1 B4GALT4 BAIAP2 BAIAP2L1 BANF1 BASP1 BCAM BCAS1 BCAT2 BCR BDH2 BIN1 BLMH BLNK BLVRB BPI BPNT1 BRK1 BROX BSG BSPRY BST2 BTD C3 CAB39 CALR CALR3 CALU CAND1 CAP1 CAPG CAPN1 CAPN5 CAPNS1 CAPS CAPZB CARHSP1 CASP3 CASP6 CC2D1A CCDC6 CCM2 CCNY CCNYL1 CCS CCT3 CCT4 CCT5 CCT7 CCT8 CD151 CD2AP CD44 CD47 CD59 CD63 CDC37 CDC42 CDC50A CDC50B CDH1 CDSN CDV3 CES5A CFD CFH CFL1 CHMP1A CHMP2A CHMP2B CHMP3 CHMP4A CHMP4B CHMP4C CHMP5 CHMP6 CHP1 CIB1 CKB CLDN23 CLIC1 CLIC3 CLIC4 CLINT1 CLPSL2 CLSTN1 CLTC CLU CMBL CMPK1 CMTM2 CNBP CNDP1 CNDP2 CNP COL18A1 COL1A2 COPS8 CORO1B CORO1C COTL1 CP CPE CPNE1 CRACD CRB3 CREG1 CRIP2 CRISP1 CRISP2 CRKL CRYM CRYZ CSAD CSNK1G3 CSRP1 CSRP2 CST6 CTBS CTH CTNNA1 CTSA CTSB CTSC CTSD CTSF CTSH CTSL CTSV CTTN CYBRD1 CYFIP1 CYSTM1 DAAM1 DAB2 DAG1 DBI DBN1 DBNL DDAH2 DDT DEFB1 DEFB112 DEFB128 DEFB129 DENND6B DIP2B DIS3L2 DNAJA1 DNAJA2 DNAJA4 DNAJB1 DNAJB2 DNAJB6 DNAJC3 DNAJC5 DNASE1L1 DNM2 DNPEP DPP3 DPP4 DSC1 DSC2 DSG1 DSP DSTN DYNC1I2 DYNLL2 ECHDC1 EDDM13 EDIL3 EEF2 EFNA1 EFR3A EGF EHD1 EHD4 EIF1 EIF2S1 EIF4H EIF5A ELOB ELOC ELSPBP1 EMB EML2 ENO1 ENO3 ENOSF1 ENPEP ENPP1 ENPP3 EPCAM EPN1 EPPIN EPS8 EPS8L2 ESD ESPN ETHE1 EVPL EXOC3 EXOC5 EXT2 EZR FABP5 FADD FAM177A1 FAM3C FASN FBLN1 FCGBP FERMT1 FHIT FIBCD1 FKBP1A FKBP3 FKBP4 FLNB FN1 FNBP1L FOLR2 FRK FTH1 FUCA1 FUCA2 FUT8 G6PD GAB1 GABARAPL2 GALE GALK1 GALM GALNT4 GALNT6 GALT GANAB GAPDH GARS1 GAS6 GBE1 GCNT1 GDI1 GDI2 GGA1 GGCT GGT1 GIPC2 GK GK5 GLA GLB1 GLIPR2 GLO1 GLRX3 GLUL GMDS GMFB GMPPA GMPPB GNA11 GNA13 GNA14 GNAI3 GNAO1 GNAQ GNAS GNB1 GNB2 GNB4 GNE GNG10 GNG12 GNG5 GNG7 GNPDA1 GOLGA2 GOLGA3 GOLM1 GOT1 GP2 GPD1L GPRC5B GPRC5C GPX1 GPX4 GPX6 GRB2 GRHPR GRIN2A GRN GSN GSR GSS GSTM3 GSTO1 GSTZ1 HAAO HADH HARS1 HBB HDAC10 HEBP1 HEXA HEXB HGS HINT1 HINT3 HMGCS1 HNRNPA2B1 HPCAL1 HPRT1 HRAS HSP90AA1 HSP90AB1 HSP90B1 HSPA13 HSPA1L HSPA2 HSPA4L HSPA5 HSPA6 HSPA8 HSPB1 HSPB6 HTRA1 HYI IAH1 IDH1 IDUA IER5 IGBP1 IL17D IL1RAP ILDR1 IMPA1 IQGAP1 IQGAP2 IRGQ ISCA2 ISG15 ISOC1 IST1 ISYNA1 ITGAV ITGB1BP1 ITIH4 ITM2B ITPA JUP KIAA1549 KIF5B KRAS KRIT1 KRT1 KRT10 KRT18 KRT5 KRT8 LAMA5 LAMC2 LANCL1 LAP3 LASP1 LCP1 LDHA LDHB LGALS3 LGALS3BP LGMN LIMA1 LIN7C LMAN1 LMO7 LMTK2 LPP LRATD2 LRRC26 LRRC57 LSR LTF LY6K LYN LYPD4 LZTFL1 MACROD1 MAL2 MAN2B1 MAN2B2 MAN2C1 MAP2K1 MAP2K2 MAPK10 MARCKSL1 MAT1A MAT2A MDH1 MDP1 MED18 MFGE8 MGAT1 MGAT2 MGRN1 MICALL1 MIF MME MOGS MRI1 MS4A14 MSMB MSN MTAP MTHFD1 MTHFR MTPN MUC1 MUC15 MUC20 MUC4 MUC5AC MUC5B MVB12A MYH10 MYH9 MYO1B MYO1C MYO1D MYO1E MYO3B MYO6 NAALAD2 NAGK NAPA NAPG NARS1 NCK1 NCKAP1 NCSTN NDRG1 NDRG2 NDRG4 NEDD8 NEU1 NF2 NHERF1 NHERF2 NHLRC2 NHSL3 NIT1 NIT2 NME1 NME2 NPC2 NPEPPS NPTN NQO2 NSF NSFL1C NT5E NUCB1 NUCB2 NUDC NUDCD2 NUDT16 NUDT5 NUTF2 OLA1 OS9 OSBP OSTF1 OTUB1 OXSR1 P2RX2 P4HB PA2G4 PABPC1 PACSIN2 PACSIN3 PAFAH1B1 PAFAH1B2 PAFAH1B3 PAG1 PAK1 PAK2 PAK4 PARK7 PATJ PBLD PCBD1 PCBD2 PCBP1 PCLO PCMT1 PCTP PDAP1 PDCD10 PDCD6 PDCD6IP PDIA4 PDLIM1 PDLIM5 PDZD9 PDZK1 PDZK1IP1 PEBP1 PEBP4 PEF1 PEPD PFDN2 PFN1 PFN2 PGAM1 PGAM2 PGD PGK1 PGK2 PGLS PGM1 PGM2 PGM3 PGP PHACTR2 PHGDH PIN4 PIP4K2B PIP4K2C PITHD1 PITPNA PITPNB PKD2L2 PKDREJ PKHD1L1 PKM PLBD2 PLCB1 PLCB3 PLCB4 PLCL2 PLEKHD1 PLEKHF2 PLOD1 PLP2 PLPP1 PLS1 PLS3 PLSCR1 PLXNB2 PMM2 PNP PNPO PNRC1 PODXL PPA1 PPCS PPEF1 PPIB PPID PPIH PPIL1 PPL PPM1A PPM1B PPM1L PPP1CA PPP1CB PPP1R12A PPP1R16A PPP1R7 PPP2R1A PPT1 PRCP PRDX1 PRDX2 PRDX4 PRDX5 PRKAA1 PRKAR1A PRKAR2A PRKCD PRKCE PROCR PROM2 PROS1 PROSER2 PRPS2 PRSS8 PSAP PSAT1 PSEN1 PSMA4 PSMB1 PSMD9 PSME1 PSMF1 PTCHD3 PTER PTGES3 PTGR1 PTK7 PTP4A1 PTP4A2 PTPRF PTPRJ PTTG1IP PYGB QDPR QPCT QSOX1 RAB10 RAB11B RAB11FIP1 RAB11FIP2 RAB11FIP5 RAB13 RAB14 RAB1A RAB22A RAB2A RAB33B RAB35 RAB5A RAB5C RAB6B RAB7A RAB8A RAB8B RAB9A RAC1 RAD23A RAD23B RALA RALB RAN RAP1A RAP1B RAP1GDS1 RAP2A RAP2C RBBP9 RBKS RBM12B RDH14 RDX REPS2 RFFL RGN RHCG RHEB RHOA RHOB RHOC RHOF RHOG RHOT2 RHPN2 RIDA RNASE12 RNH1 RNPEP ROCK1 ROCK2 RP2 RPL18 RPL29 RPS14 RPS3 RPS6KA3 RPS8 RRAS RTCB RTN4R RUVBL1 S100A16 S100A6 SARS1 SBDS SCAMP2 SCAMP4 SCARB1 SCIN SCRN1 SCRN2 SDC2 SDC4 SDCBP SDCBP2 SDF4 SEC14L2 SELENBP1 SEMA3C SEMA3F SEPTIN7 SEPTIN8 SEPTIN9 SERINC3 SERINC5 SERPINA1 SERPINB1 SERPINB10 SERPINB6 SERPINI1 SGTA SH3BGRL SH3BGRL3 SH3BP2 SH3GLB2 SH3YL1 SHANK2 SHC1 SHISA4 SHMT1 SHTN1 SKP1 SLC11A2 SLC13A2 SLC16A1 SLC24A2 SLC26A3 SLC26A4 SLC2A3 SLC2A5 SLC3A1 SLC3A2 SLC43A3 SLC44A2 SLC46A2 SLC4A8 SLC52A3 SLC5A1 SLC9A3 SLK SMAD1 SMPD1 SMPDL3B SMS SNAP23 SND1 SNF8 SNX1 SNX12 SNX18 SNX2 SNX3 SNX5 SOD1 SORBS2 SORD SORT1 SPACA4 SPAG11B SPAST SPEG SPHK1 SPINK13 SPR SPTAN1 SPTBN1 SRC SRI SRM ST13 STAMBP STARD10 STEAP4 STIP1 STK24 STK25 STUB1 STX12 STX2 STX3 STX7 STXBP2 STXBP6 SYPL1 SYTL1 TACSTD2 TAGLN2 TALDO1 TAOK1 TAOK3 TARS1 TBC1D10A TBC1D10B TBCA TBCB TCEA3 TCN2 TCP1 TEP1 TES TEX101 TEX54 TFG THBS1 TIMP2 TJP2 TKFC TKT TLN1 TMA7 TMBIM1 TMC4 TMC5 TMEM190 TMEM202 TMEM238 TMEM59 TMOD3 TMPRSS2 TMPRSS4 TNFRSF11A TOM1 TOM1L1 TOM1L2 TOR1AIP2 TPI1 TPK1 TPM1 TPM3 TPM4 TPMT TPP1 TPPP2 TRIP10 TRPC3 TSTD1 TTC38 TUBB TWF1 TWF2 TXNDC17 TXNL1 UAP1L1 UBA1 UBA5 UBE2D3 UBE2K UBE2L3 UBE2M UBE2NL UBE2O UBE2V1 UBE2Z UBL3 UBL5 UBTD1 UCHL3 UFC1 UGDH UGP2 ULK3 UNC93A USP14 USP5 UXS1 VAMP8 VAT1 VBP1 VCL VCP VIL1 VPS25 VPS26A VPS28 VPS36 VPS37B VPS37C VPS4A VPS4B VTA1 VTN WARS1 WASF2 WASL WBP2 WDR1 WIPF2 XPNPEP1 YAP1 YARS1 YKT6 YWHAB YWHAE YWHAG YWHAH YWHAQ YWHAZ ZNF624 ZNRF2
Column: ANDR-14-555-s003.xlsx-Table_S8-Unnamed_2

Genes (683): A1BG A2M ABHD14A ABHD14B ABI1 ACE ACO1 ACP3 ACRBP ACRV1 ACSL4 ACVR2A ADA ADAM10 ADAM15 ADAM28 ADAM32 ADAM7 ADAM9 ADAMDEC1 ADAMTSL5 ADGRA3 ADGRF1 AFP AGR2 AHSG AK1 AKR1A1 AKR1B1 ALB ALDH1A1 ALDH9A1 ALDOA ALPL ANG ANXA1 ANXA11 ANXA13 ANXA2 ANXA4 ANXA5 ANXA6 ANXA7 ANXA8 AP2A1 APLP2 APOA1 APP ARHGAP18 ARHGAP27 ARHGAP31 ARHGDIA ARHGDIB ARHGEF11 ARL15 ARPC1B ARRDC1 ARSK ARVCF ASAH1 ASMTL ATOX1 ATP13A4 ATP1B1 ATP6AP1 ATRN AZGP1 B3GAT3 B3GNT3 B3GNT7 B4GALNT3 B4GALT1 B4GALT3 B4GALT4 B4GALT5 B4GAT1 BAIAP2 BAIAP2L1 BASP1 BCAT2 BCHE BDH2 BMP1 BPI BRAF BRD1 BROX BSG BTD C1S C3 C4A C4BPA C9 CALR CALU CAND1 CANT1 CAPG CAPN1 CAPN5 CASP6 CCT3 CCT8 CD151 CD2AP CD44 CD46 CD59 CD5L CD63 CD82 CDC42 CDC50B CDH1 CDSN CES5A CFD CFH CFL1 CHGA CHMP2A CHMP4B CHMP5 CIB1 CKB CLDN23 CLIC1 CLIC3 CLIC4 CLN5 CLPSL2 CLSTN1 CLU CMPK1 CMTM2 CNDP2 CNNM3 COL18A1 COL1A1 COL1A2 COL5A1 COL8A1 COMMD5 CORO1B CP CPE CPNE1 CPQ CPT1A CREG1 CRYZ CST11 CTBS CTH CTSA CTSB CTSC CTSD CTSF CTSH CTSL CTSV CUTA CYBRD1 CYFIP1 DAB2 DAG1 DBI DCAF6 DCN DDT DEFB1 DEFB112 DEFB128 DEFB129 DKK1 DKK3 DNAAF8 DNAJB9 DNAJC3 DNASE1L1 DOCK3 DPH6 DPP4 DPP7 DSC1 DSC2 DSG1 DSP DSTN EDDM13 EDIL3 EEF1D EEF2 EFNA1 EGF EHD1 EHD4 EIF3G ELSPBP1 EMB EML2 ENO1 ENPEP ENPP1 ENPP3 ENTPD5 ENTPD6 EPCAM EPPIN EPS8 EPS8L2 ERP44 ESD ESPL1 EZR F2 F5 FABP5 FAM177A1 FAM3C FASN FBLN1 FBLN2 FBXL17 FCGBP FCN2 FERMT1 FGA FGB FGF6 FGG FKBP1A FMOD FN1 FOLR2 FREM2 FSTL4 FTH1 FUCA1 FUCA2 FURIN G6PD GAA GALC GALNS GALNT10 GALNT18 GALNT4 GALNT6 GANAB GAPDH GARIN5A GAS6 GC GCNT1 GDI1 GDI2 GDPD2 GGH GGT1 GIPC2 GLA GLB1 GLCE GLG1 GLIPR1L1 GLIPR2 GMDS GNA11 GNA14 GNAI3 GNAQ GNAS GNB1 GNB2 GNB4 GNG12 GNPTG GOLIM4 GOLM1 GP2 GPRC5B GPRC5C GPX4 GPX6 GRN GSN GSR GSTM3 GSTO1 GTPBP1 HABP4 HAPLN1 HAT1 HBB HEXA HEXB HIC2 HINT1 HMGCL HOXD4 HPRT1 HRAS HRG HS6ST1 HSP90AA1 HSP90AB1 HSP90B1 HSPA13 HSPA5 HSPA8 HTRA1 HTRA3 IDH1 IDUA IKZF2 IL17D IL1RAP IL33R IL4I1 ILDR1 IMP4 IQGAP1 IRAK4 IST1 ITGAE ITIH1 ITIH2 ITIH4 ITM2B JCHAIN JUP KIAA1549 KIF21B KIFC3 KNG1 KRAS KRT1 KRT10 KRT18 KRT3 KRT5 KRT77 L1CAM LAMA5 LAMC2 LANCL1 LAP3 LCN12 LCN9 LCP1 LDB3 LDHA LDHB LGALS3 LGALS3BP LGMN LIN7C LIPA LMAN1 LMAN2 LRRC26 LTBP4 LTF LYN MACO1 MAL2 MAN2B1 MAN2B2 MARCKSL1 MAT1A MATK MBTPS1 MDH1 MFGE8 MGAT1 MGAT2 MGAT5 MIA3 MIF MME MMP2 MOGS MPZL1 MSMB MSN MTHFD1 MTOR MUC1 MUC15 MUC20 MUC4 MUC5AC MUC5B MUC6 MVB12A MVB12B MYH4 MYO1B MYO1C MYO1D MYO3B MYO5A MYO9A MYOZ1 NAALAD2 NAALADL1 NAGA NAPG NBEA NCSTN NEU1 NHERF1 NKTR NME2 NOTCH2 NOTCH3 NPC2 NPTN NRAP NSD2 NUCB1 NUCB2 OLFML2A OPLAH OS9 P4HB PACSIN2 PACSIN3 PAK3 PALM2AKAP2 PAM PARK7 PATJ PCBD1 PCBP1 PCDH1 PCMT1 PCYOX1 PDCD10 PDCD6 PDCD6IP PDE4D PDGFD PDIA4 PDLIM1 PDZK1 PEBP1 PEBP4 PFN1 PFN2 PGAM1 PGAM2 PGD PGK1 PGK2 PHGDH PIGR PITPNB PKD2L2 PKDREJ PKHD1L1 PKM PLA1A PLBD2 PLCB1 PLCB3 PLCL2 PLD5 PLOD1 PLOD2 PLS1 PLS3 PLSCR1 PLXNB2 PNP PODXL PPA1 PPIB PPIC PPIF PPM1L PPT1 PRADC1 PRCP PRDX1 PRDX2 PRDX4 PRDX5 PRKCSH PROC PROCR PROM2 PROS1 PRSS22 PRSS8 PSAP PTP4A1 PTPRD PTPRF PTPRJ PTTG1IP PZP QPCT QSOX1 RAB10 RAB11B RAB14 RAB15 RAB2A RAB32 RAB35 RAB7A RAB8A RAB8B RAC1 RALA RALB RAP1A RAP1B RAPGEF1 RCN1 RDX RGN RHCG RHOA RHOC RHOG RHOT2 RIDA RMC1 RNASE12 RNASE9 RNASET2 RPN1 RRAS RRBP1 RTN4R S100A12 S100A6 S100A9 SCARB1 SCIN SCLT1 SCPEP1 SDCBP SDCBP2 SDF4 SEMA3A SEMA3C SEMA3F SENP1 SERINC3 SERINC5 SERPINA1 SERPINA6 SERPINB10 SERPINC1 SERPIND1 SERPINF2 SERPINI1 SH3BGRL SH3BGRL3 SH3TC2 SHISA4 SIL1 SLC16A1 SLC16A6 SLC26A3 SLC2A3 SLC2A5 SLC30A1 SLC3A1 SLC3A2 SLC44A2 SLC44A4 SLC46A2 SLC52A3 SLC5A1 SMIM22 SMOX SMPD1 SMS SNAP23 SNED1 SNX12 SNX18 SOD1 SOD3 SORL1 SORT1 SPACA4 SPAG11B SPINK13 SPP1 SRI SRPRA ST13 ST14 ST3GAL1 ST3GAL6 ST6GALNAC1 STC2 STEAP4 STX12 STX3 STX7 STXBP2 STXBP6 SUCLA2 SUOX SYPL1 SYT10 TAGLN2 TCN2 TEDC1 TEP1 TEX101 TEX44 TF TFPI2 TGFB2 TGFBI THBS1 TIMP1 TIMP2 TINAGL1 TM4SF1 TMBIM1 TMC4 TMC5 TMED7 TMEM190 TMEM59 TMPRSS2 TMPRSS4 TNFRSF11A TNNC2 TOM1L1 TOPBP1 TOR1AIP2 TPI1 TPM1 TPM2 TPM3 TPM4 TPP1 TPPP2 TRAP1 TSTD1 TTR TUBB4B TXNDC17 UBA1 UBE2NL UGT1A6 UMOD UNKL UXS1 VAMP8 VAT1 VCL VCP VIM VMO1 VPS28 VPS37B VPS37C VPS4B VSIR VTN VWA3A WBP2 WDR1 YWHAG YWHAQ YWHAZ ZAN ZG16B ZNF827 ZPBP
Column: ANDR-14-555-s003.xlsx-Table_S9-Unnamed_3

Genes (1761): A2M AACS AAK1 AAMDC AARSD1 AASDHPPT ABCA5 ABCB5 ABCB9 ABCE1 ABCF3 ABHD14A ABHD14B ABHD17A ABI1 ABLIM1 ABR ABRACL ACAT2 ACE ACO1 ACP1 ACP3 ACRBP ACSBG2 ACSL3 ACSL4 ACTA2 ACTB ACTBL2 ACTG1 ACTN1 ACTN4 ACTR2 ACTR3 ACTR3B ACY1 ACYP1 ADA ADAM10 ADAM15 ADAM28 ADAM29 ADAM32 ADAM7 ADAM9 ADCY3 ADCY7 ADCY8 ADCY9 ADD1 ADD3 ADGRE5 ADGRF1 ADGRG2 ADH5 ADK ADO ADPRS ADSL AFAP1L2 AFDN AFP AGAP3 AGRN AHCY AHCYL1 AHNAK AHSG AIDA AK1 AKR1A1 AKR1B1 AKR7A2 ALAD ALB ALDH1A1 ALDH1A3 ALDH7A1 ALDH9A1 ALDOA ALDOC ALPL AMDHD2 AMOT ANG ANKDD1A ANKDD1B ANKIB1 ANKRD13A ANO1 ANO6 ANXA1 ANXA11 ANXA13 ANXA2 ANXA4 ANXA5 ANXA6 ANXA7 ANXA8 AP1B1 AP1M2 AP1S1 AP2A1 AP2A2 AP2B1 AP2M1 AP2S1 APCDD1 APEH APH1A APIP APLP2 APOA1 APOA2 APOB APP APRT AQP2 AQP7 ARAF ARF4 ARF6 ARFGEF1 ARFGEF2 ARFIP1 ARHGAP12 ARHGAP17 ARHGAP18 ARHGAP27 ARHGAP35 ARHGAP39 ARHGDIA ARHGDIB ARHGEF16 ARL13B ARL15 ARL3 ARL6 ARMC3 ARPC1A ARPC1B ARPC2 ARPC3 ARPC5 ARPC5L ARPIN ARR3 ARRB1 ARRDC1 ART3 ASAH1 ASL ASPA ASPSCR1 ASRGL1 ASS1 ATAT1 ATE1 ATG3 ATIC ATOX1 ATP11A ATP13A3 ATP13A4 ATP13A5 ATP1B1 ATP1B3 ATP2B4 ATP6AP2 ATP6V0A1 ATP6V0D1 ATP6V1A ATP6V1B2 ATP6V1C1 ATP6V1C2 ATP6V1D ATP6V1E1 ATP6V1F ATP6V1G1 ATP6V1H ATP7B ATP8B1 ATP8B3 ATP9A ATRN ATXN10 AZGP1 B3GAT3 B3GNT3 B3GNT7 B3GNT8 B4GALNT3 B4GALT1 B4GALT4 BAIAP2 BAIAP2L1 BANF1 BASP1 BCAM BCAP29 BCAS1 BCAT2 BCL6 BCORL1 BCR BDH2 BIN1 BLMH BLNK BLVRA BLVRB BMP1 BOLA1 BOLA2 BPI BPNT1 BRD10 BRK1 BROX BSG BSPRY BST1 BST2 BTBD2 BTD BZW1 C1S C3 C4BPA C9 CA8 CAB39 CAB39L CACNA1B CACYBP CAGE1 CALR CALR3 CALU CAMK1D CAND1 CAP1 CAPG CAPN1 CAPN5 CAPN7 CAPNS1 CAPS CAPZB CARHSP1 CARNMT1 CASP3 CASP6 CASP7 CAT CBL CBLB CBX8 CC2D1A CC2D1B CCDC25 CCDC6 CCDC91 CCDC93 CCHCR1 CCM2 CCNY CCNYL1 CCP110 CCS CCT2 CCT3 CCT4 CCT5 CCT6A CCT7 CCT8 CD151 CD2AP CD44 CD46 CD47 CD59 CD5L CD63 CD72 CD82 CD9 CDC37 CDC42 CDC42BPB CDC50A CDC50B CDH1 CDK16 CDSN CDV3 CEACAM20 CEP135 CEP250 CES5A CFAP20 CFD CFH CFL1 CGN CHKB CHMP1A CHMP2A CHMP2B CHMP3 CHMP4A CHMP4B CHMP4C CHMP5 CHMP6 CHP1 CIAPIN1 CIB1 CKB CKM CLDN23 CLDN3 CLIC1 CLIC3 CLIC4 CLIC5 CLINT1 CLN5 CLPSL2 CLSTN1 CLTA CLTC CLU CMBL CMPK1 CMTM2 CNBP CNDP1 CNDP2 CNKSR3 CNNM3 CNP COBL COBLL1 COL18A1 COL1A2 COL8A1 COPA COPB1 COPS8 COPZ1 CORO1B CORO1C COTL1 CP CPE CPM CPNE1 CPPED1 CRACD CRB3 CREB3L3 CREBZF CREG1 CRIP2 CRISP1 CRISP2 CRKL CRYM CRYZ CSAD CSE1L CSK CSNK1A1 CSNK1G1 CSNK1G2 CSNK1G3 CSNK2A1 CSRP1 CSRP2 CST11 CST3 CST6 CTBS CTDSP1 CTH CTNNA1 CTNNB1 CTPS2 CTSA CTSB CTSC CTSD CTSF CTSH CTSL CTSV CTSZ CTTN CUL3 CUL5 CUTA CXADR CYB561 CYBRD1 CYFIP1 CYLC1 CYRIA CYSTM1 CZIB DAAM1 DAB2 DAG1 DARS1 DBI DBN1 DBNL DCLRE1C DCPH1 DCTN1 DCUN1D4 DDAH2 DDB1 DDI2 DDT DDX1 DEF6 DEFB1 DEFB112 DEFB128 DEFB129 DENND2C DENND6B DENR DEPDC7 DGKA DGKI DHFR DIAPH1 DIP2B DIP2C DIS3L2 DLGAP4 DNAJA1 DNAJA2 DNAJA4 DNAJB1 DNAJB2 DNAJB6 DNAJC11 DNAJC3 DNAJC5 DNAJC7 DNASE1L1 DNM2 DNPEP DOCK1 DOCK9 DOP1B DPP3 DPP4 DPP7 DRG1 DSC1 DSC2 DSG1 DSP DSTN DSTYK DTX3L DTYMK DYNC1H1 DYNC1I2 DYNLL2 ECHDC1 EDDM13 EDEM2 EDIL3 EEF1G EEF2 EFNA1 EFNA5 EFR3A EGF EGLN1 EHD1 EHD4 EIF1 EIF2A EIF2S1 EIF2S2 EIF4A1 EIF4E EIF4G1 EIF4H EIF5 EIF5A EIF6 ELAPOR2 ELOB ELOC ELSPBP1 EMB EML2 ENO1 ENO3 ENOPH1 ENOSF1 ENPEP ENPP1 ENPP3 ENTPD1 ENTPD6 ENTPD8 EPB41L4A EPB41L4B EPCAM EPHX2 EPN1 EPN3 EPPIN EPRS1 EPS8 EPS8L2 ERBB3 ERP44 ESD ESPN ETF1 ETHE1 EVA1A EVPL EXOC1 EXOC2 EXOC3 EXOC5 EXOC6 EXOC6B EXOC7 EXOC8 EXT2 EZR F11R FABP5 FADD FAH FAM151B FAM171A2 FAM177A1 FAM234A FAM3C FANCI FASN FBLN1 FBN3 FBXL20 FBXO2 FBXO6 FCGBP FCSK FERMT1 FERMT2 FGA FGB FGG FH FHIT FHL2 FIBCD1 FKBP1A FKBP3 FKBP4 FKBP5 FLNB FLOT1 FLOT2 FLVCR2 FN1 FN3KRP FNBP1 FNBP1L FOLR2 FREM2 FRK FTH1 FTL FUCA1 FUCA2 FURIN FUT8 FZD5 G6PD GAB1 GABARAPL2 GAK GALC GALE GALK1 GALM GALNS GALNT2 GALNT4 GALNT6 GALT GAMT GANAB GAPDH GAREM1 GARS1 GART GAS6 GBE1 GCLC GCNT1 GDI1 GDI2 GDPD2 GFPT1 GGA1 GGACT GGCT GGH GGPS1 GGT1 GINM1 GIPC1 GIPC2 GK GK5 GLA GLB1 GLCE GLG1 GLIPR1L1 GLIPR2 GLO1 GLRX3 GLTP GLUL GMDS GMFB GML GMPPA GMPPB GNA11 GNA13 GNA14 GNAI1 GNAI3 GNAO1 GNAQ GNAS GNB1 GNB2 GNB4 GNE GNG10 GNG12 GNG14 GNG5 GNG7 GNL1 GNPDA1 GNPNAT1 GNPTG GOLGA2 GOLGA3 GOLGA7 GOLGB1 GOLIM4 GOLM1 GOLPH3L GOT1 GP2 GPC1 GPD1L GPHN GPM6B GPRC5A GPRC5B GPRC5C GPX1 GPX4 GPX6 GRB2 GRB7 GRHPR GRIN2A GRIPAP1 GRK6 GRN GRTP1 GSK3A GSN GSPT1 GSR GSS GSTM3 GSTO1 GSTZ1 GTF3C1 HAAO HADH HARS1 HBB HDAC10 HDDC2 HDHD2 HEBP1 HECTD1 HEXA HEXB HFE HGS HINT1 HINT3 HIP1R HK1 HMBS HMCN1 HMGCS1 HNRNPA2B1 HNRNPK HOOK1 HPCAL1 HPN HPRT1 HRAS HS1BP3 HSP90AA1 HSP90AB1 HSP90B1 HSPA13 HSPA1L HSPA2 HSPA4L HSPA5 HSPA6 HSPA8 HSPB1 HSPB6 HSPG2 HTATIP2 HTRA1 HYI IAH1 IDH1 IDUA IER5 IGBP1 IL17D IL1RAP IL4I1 ILDR1 ILK IMPA1 INPP5A IPO5 IQCE IQGAP1 IQGAP2 IRF6 IRGQ ISCA2 ISG15 ISOC1 IST1 ISYNA1 ITCH ITGA11 ITGAV ITGB1 ITGB1BP1 ITGB6 ITIH1 ITIH2 ITIH4 ITM2B ITPA ITPR2 ITPRIP IZUMO4 JCHAIN JPT2 JUP KIAA0513 KIAA1549 KIF21B KIF5B KLC4 KNG1 KNOP1 KPLCE KPNA4 KPNB1 KRAS KRIT1 KRT1 KRT10 KRT12 KRT18 KRT3 KRT5 KRT7 KRT8 KRT80 KYAT1 KYAT3 L3HYPDH LAMA5 LAMC1 LAMC2 LANCL1 LANCL2 LAP3 LASP1 LCN9 LCP1 LDHA LDHB LGALS3 LGALS3BP LGMN LHFPL2 LIMA1 LIMS1 LIN7C LIPA LMAN1 LMAN2 LMO7 LMTK2 LPP LRATD2 LRBA LRRC26 LRRC40 LRRC47 LRRC57 LRSAM1 LSM3 LSR LTF LXN LY6K LYN LYPD4 LYPLA1 LYPLA2 LZTFL1 MACROD1 MAGED1 MAL2 MAN2B1 MAN2B2 MAN2C1 MAP2K1 MAP2K2 MAP2K3 MAPK10 MAPK15 MAPK3 MAPKAPK5 MAPRE1 MARCKS MARCKSL1 MAT1A MAT2A MBLAC1 MDH1 MDP1 MEAK7 MED18 MEP1A METTL26 MFGE8 MGAT1 MGAT2 MGRN1 MIA3 MICAL3 MICALL1 MIEN1 MIF MINK1 MINPP1 MISP3 MITD1 MLLT6 MME MMP15 MMP2 MOB2 MOGS MON2 MPDZ MPI MPO MRAS MRI1 MROH2B MS4A14 MSMB MSN MSRA MTAP MTHFD1 MTHFR MTPAP MTPN MTR MTURN MUC1 MUC15 MUC20 MUC4 MUC5AC MUC5B MUC6 MVB12A MVB12B MVK MYCBP2 MYH10 MYH14 MYH9 MYLK MYO15B MYO1B MYO1C MYO1D MYO1E MYO3B MYO6 MYOF NAA25 NAALAD2 NAALADL1 NAGA NAGK NAP1L1 NAP1L4 NAPA NAPG NARS1 NCCRP1 NCK1 NCK2 NCKAP1 NCKAP1L NCSTN NDRG1 NDRG2 NDRG3 NDRG4 NDUFA13 NEDD8 NEK10 NEK7 NEMF NEU1 NF2 NGLY1 NHERF1 NHERF2 NHLRC2 NHSL3 NIBAN1 NIF3L1 NIT1 NIT2 NKTR NME1 NME2 NMRK1 NMT1 NOAZFP NOTCH3 NPC2 NPEPPS NPTN NQO2 NRAP NRAS NRK NSF NSFL1C NT5E NUBP2 NUCB1 NUCB2 NUDC NUDCD2 NUDT16 NUDT18 NUDT2 NUDT5 NUTF2 NXN NYAP1 OAS2 OCRL OLA1 OLFML2B OPTN OS9 OSBP OSCP1 OSTF1 OTUB1 OTULIN OXSR1 P2RX2 P4HB PA2G4 PABPC1 PACS1 PACSIN2 PACSIN3 PADI2 PAFAH1B1 PAFAH1B2 PAFAH1B3 PAG1 PAK1 PAK2 PAK3 PAK4 PAM PAOX PAPSS1 PARD6B PARK7 PARP1 PARPBP PATJ PBLD PCBD1 PCBD2 PCBP1 PCDHGB5 PCLO PCMT1 PCTP PCYOX1 PDAP1 PDCD10 PDCD4 PDCD5 PDCD6 PDCD6IP PDE12 PDGFA PDIA4 PDLIM1 PDLIM4 PDLIM5 PDPK1 PDXK PDXP PDZD9 PDZK1 PDZK1IP1 PEBP1 PEBP4 PEF1 PELI1 PELO PEPD PFAS PFDN1 PFDN2 PFDN6 PFKL PFN1 PFN2 PGAM1 PGAM2 PGD PGK1 PGK2 PGLS PGM1 PGM2 PGM3 PGP PHACTR2 PHGDH PI4KA PIEZO2 PIK3AP1 PIK3R1 PIN4 PIP4K2A PIP4K2B PIP4K2C PIP5K1B PIR PITHD1 PITPNA PITPNB PKD2L2 PKDREJ PKHD1L1 PKM PKN1 PKN2 PKP1 PKP3 PLA1A PLA2R1 PLBD2 PLCB1 PLCB3 PLCB4 PLCD1 PLCD3 PLCD4 PLCL2 PLEKHA7 PLEKHB2 PLEKHD1 PLEKHF1 PLEKHF2 PLLP PLOD1 PLOD2 PLP2 PLPP1 PLS1 PLS3 PLSCR1 PLXNB2 PMM2 PNP PNPLA6 PNPO PNRC1 PODXL PPA1 PPAT PPCS PPEF1 PPFIA1 PPIA PPIB PPIC PPID PPIH PPIL1 PPIL3 PPL PPM1A PPM1B PPM1H PPM1L PPP1CA PPP1CB PPP1CC PPP1R12A PPP1R16A PPP1R18 PPP1R7 PPP2CA PPP2CB PPP2R1A PPP2R1B PPP2R2A PPP2R5E PPP3CA PPT1 PRCP PRDX1 PRDX2 PRDX4 PRDX5 PREP PRKAA1 PRKAB1 PRKACA PRKAG1 PRKAR1A PRKAR2A PRKCA PRKCD PRKCE PRKD1 PRKD2 PROCR PROKR1 PROM1 PROM2 PROS1 PROSER2 PRPS2 PRPSAP1 PRR14 PRRT1B PRSS8 PRXL2B PSAP PSAT1 PSEN1 PSMA1 PSMA2 PSMA3 PSMA4 PSMA5 PSMA7 PSMB1 PSMB2 PSMC1 PSMC2 PSMD1 PSMD4 PSMD5 PSMD9 PSME1 PSMF1 PSTK PTCHD3 PTER PTGES3 PTGR1 PTGR2 PTK7 PTP4A1 PTP4A2 PTPA PTPN11 PTPN13 PTPN6 PTPRC PTPRD PTPRF PTPRG PTPRJ PTPRS PTTG1IP PYCR3 PYGB PYGL PZP QDPR QPCT QSOX1 RAB10 RAB11A RAB11B RAB11FIP1 RAB11FIP2 RAB11FIP5 RAB13 RAB14 RAB18 RAB1A RAB22A RAB24 RAB25 RAB27A RAB27B RAB2A RAB2B RAB33B RAB35 RAB4A RAB4B RAB5A RAB5C RAB6A RAB6B RAB7A RAB8A RAB8B RAB9A RABEPK RABIF RAC1 RAC3 RAD23A RAD23B RAI14 RALA RALB RALBP1 RAN RANBP1 RANGAP1 RAP1A RAP1B RAP1GDS1 RAP2A RAP2C RAPGEF3 RBBP7 RBBP9 RBKS RBM12B RBM3 RCN1 RDH14 RDX RELCH RENBP REPS1 REPS2 RFFL RGMA RGN RGS22 RHCG RHEB RHOA RHOB RHOC RHOF RHOG RHOT2 RHPN2 RIC3 RIDA RIN2 RIPOR1 RIT1 RNASE12 RNH1 RNPEP ROCK1 ROCK2 RP2 RPL12 RPL18 RPL23A RPL29 RPL4 RPL5 RPL8 RPS14 RPS18 RPS19 RPS2 RPS21 RPS25 RPS28 RPS3 RPS4X RPS6 RPS6KA3 RPS6KC1 RPS8 RPSA RRAS RRAS2 RSU1 RTCA RTCB RTN4R RUVBL1 RUVBL2 S100A10 S100A11 S100A13 S100A14 S100A16 S100A6 SARS1 SBDS SBF1 SCAMP1 SCAMP2 SCAMP3 SCAMP4 SCAMP5 SCARB1 SCART1 SCFD1 SCIN SCPEP1 SCRN1 SCRN2 SCRN3 SDC2 SDC4 SDCBP SDCBP2 SDF4 SEC14L2 SEC24C SEC31A SELENBP1 SEMA3A SEMA3C SEMA3F SEMA4C SEPTIN2 SEPTIN6 SEPTIN7 SEPTIN8 SEPTIN9 SERINC3 SERINC5 SERPINA1 SERPINA11 SERPINB1 SERPINB10 SERPINB6 SERPINC1 SERPIND1 SERPINI1 SETX SGTA SH3BGRL SH3BGRL2 SH3BGRL3 SH3BP2 SH3BP4 SH3D19 SH3GL1 SH3GL2 SH3GLB2 SH3TC1 SH3YL1 SHANK2 SHC1 SHISA4 SHMT1 SHPK SHROOM1 SHTN1 SIGIRR SIRT2 SKAP2 SKP1 SLC11A2 SLC13A2 SLC16A1 SLC16A6 SLC22A23 SLC24A2 SLC26A2 SLC26A3 SLC26A4 SLC2A3 SLC2A5 SLC30A1 SLC3A1 SLC3A2 SLC43A3 SLC44A1 SLC44A2 SLC44A4 SLC46A2 SLC4A7 SLC4A8 SLC52A3 SLC5A1 SLC5A6 SLC7A11 SLC7A3 SLC9A3 SLC9B1 SLCO1A2 SLCO4C1 SLFNL1 SLK SMAD1 SMIM22 SMIM5 SMPD1 SMPD3 SMPDL3B SMS SNAP23 SNAP29 SND1 SNED1 SNF8 SNX1 SNX11 SNX12 SNX18 SNX2 SNX27 SNX3 SNX5 SNX6 SNX9 SOD1 SORBS1 SORBS2 SORD SORL1 SORT1 SPACA4 SPAG11B SPAST SPEF2 SPEG SPHK1 SPHKAP SPINK13 SPP1 SPP2 SPPL2A SPPL2B SPR SPTAN1 SPTBN1 SRC SRGAP2 SRI SRM SSH3 ST13 STAM STAM2 STAMBP STARD10 STAT1 STEAP4 STIP1 STK10 STK11 STK24 STK25 STK39 STMN1 STMN2 STOML3 STRADA STUB1 STX12 STX2 STX3 STX7 STXBP1 STXBP2 STXBP3 STXBP6 SUCLA2 SUGP2 SULT1A3 SVIP SWAP70 SYPL1 SYTL1 SYTL2 SYTL4 TACSTD2 TAGLN2 TALDO1 TANGO2 TAOK1 TAOK3 TARS1 TAX1BP3 TBC1D10A TBC1D10B TBC1D12 TBC1D24 TBCA TBCB TBCD TCEA3 TCN2 TCP1 TEDC1 TEP1 TES TEX101 TEX44 TEX54 TF TFG TGFBI TGFBR3 THBS1 THNSL2 THOP1 THUMPD3 TIMP1 TIMP2 TINAGL1 TJP2 TKFC TKT TKTL1 TLE2 TLN1 TLNRD1 TM4SF1 TMA7 TMBIM1 TMC4 TMC5 TMEM100 TMEM190 TMEM202 TMEM222 TMEM238 TMEM59 TMEM79 TMOD3 TMPRSS12 TMPRSS2 TMPRSS4 TNC TNFAIP2 TNFRSF11A TNFRSF1A TNS2 TOM1 TOM1L1 TOM1L2 TOR1AIP2 TPD52 TPI1 TPK1 TPM1 TPM3 TPM4 TPMT TPP1 TPPP2 TPT1 TRAF7 TRAP1 TRIM25 TRIO TRIP10 TRIP6 TRMT112 TRO TRPC3 TSC22D3 TSNAX TSPAN1 TSPAN14 TSPAN7 TSPAN9 TSSK1B TSTD1 TTC21A TTC38 TTLL12 TTR TTYH3 TUBA4A TUBB TUBB4B TULP3 TWF1 TWF2 TXNDC17 TXNDC8 TXNL1 UAP1 UAP1L1 UBA1 UBA3 UBA5 UBAP1 UBE2D2 UBE2D3 UBE2K UBE2L3 UBE2M UBE2NL UBE2O UBE2V1 UBE2V2 UBE2Z UBL3 UBL5 UBQLN2 UBTD1 UBXN6 UCHL3 UEVLD UFC1 UFM1 UGDH UGP2 ULK3 UMPS UNC93A UPF2 UPK3A UPP1 UROD UROS USP14 USP5 USP8 UXS1 VAMP3 VAMP8 VASP VAT1 VAV2 VBP1 VCL VCP VIL1 VILL VPS25 VPS26A VPS28 VPS35 VPS36 VPS37B VPS37C VPS37D VPS4A VPS4B VPS53 VTA1 VTN WARS1 WASF2 WASL WBP2 WDR1 WDR13 WDR20 WDR26 WDR47 WDR48 WDR54 WDR77 WDR86 WFDC11 WIPF2 WIPI2 WIZ XDH XPNPEP1 YAP1 YARS1 YES1 YKT6 YWHAB YWHAE YWHAG YWHAH YWHAQ YWHAZ ZAN ZBTB48 ZC3H15 ZDHHC20 ZDHHC3 ZG16B ZNF185 ZNF624 ZNRF2 ZPBP ZYX
Column: ANDR-14-555-s003.xlsx-Table_S10-Unnamed_3

Paper: PMC12842868 (part 2 of 3)
